Gene lists read by software from the paper's tables and supplementary files (Rummagene). Names were converted to human gene symbols, whatever the organism studied; row order is not kept.

Genes (9): ACTB AXIN2 B2M GAPDH JUN MYC RPL32 RPS18 WNT7A
Column: 1471-2407-12-60.nxml--Unnamed_0
Caption: accession number, the amplicon length, and the annealing temperature used are summarized in Table **2**  Information of the oligonucleotides used for the qRT-PCR analysisWNT7AMYCJUNFRA-1AXIN2GAPDHRPL32RPS18B2MACTB

Paper: PMC3299642
